Paper: PMC10823641
Gene lists read by software from the paper's tables and supplementary files (Rummagene). Names were converted to human gene symbols, whatever the organism studied; row order is not kept.

Column: 13059_2024_3173_MOESM9_ESM.csv--gene; 13059_2024_3173_MOESM11_ESM.csv--gene
Genes (553): RELB, HOXD3, NR2C2, ZKSCAN1, POU4F2, NR1I2, E2F2, NR1H4, PRDM4, ETV6, RFX5, NEUROD1, HOXB3, PHOX2B, SPDEF, RORB, ETV2, NFIL3, TFEC, ISL2, GATA6, HOXD10, THAP11, CDX4, ZNF16, BATF3, ELF3, ZNF528, MYBL1, RFX3, SP4, JUN, FEV, RORA, ALX3, NFATC3, HOXA10, ZNF449, KLF10, TBX4, RREB1, ONECUT1, GSC2, MLX, ZKSCAN5, LMX1A, ZBTB7C, ZNF136, ZNF684, SOX9, GSC, TGIF2LX, NR1I3, OVOL1, NKX6-1, EGR2, HOXB8, GATA3, USF1, BHLHE22, MEF2C, ELF2, LBX2, NFYA, FOXC2, MTF1, FOXL1, PHOX2A, NRL, ASCL1, ZBTB7A, HOXB7, HOXB6, POU5F1, ATF2, ELF5, BARX2, CDX1, MEIS3, PBX1, PPARG, FOXK1, ETV5, FOXD2, NFIX, BHLHE41, POU3F1, MAFG, HES7, NKX6-2, RFX4, ESR2, ZBTB12, TCF7, FOSL1, PLAGL2, NRF1, ZIC1, TP53, SIX2, HOXC13, OTX1, RBPJ, RXRG, HOXD9, HEY1, IRF1, ATF3, POU4F3, GLIS3, GFI1, NHLH2, IRF7, ZNF135, E2F3, BARHL1, VEZF1, ZNF652, POU2F3, FOXA3, HOXC4, TBX2, E2F4, HOXB5, TEAD1, POU1F1, MEIS1, ZBTB26, PBX2, KLF4, FOXH1, GRHL1, SMAD3, EN2, PAX5, ISX, TBX18, STAT1, JUNB, ZNF148, KLF2, NKX2-8, CEBPE, REL, EVX2, MGA, HOXB4, NR2C1, PRRX2, CUX2, KLF5, DBP, SMAD5, NR1D1, TGIF1, PDX1, MAX, ZNF140, IRF6, GLIS2, FOXC1, MYB, HOXD8, ATOH7, PLAG1, NFYC, GATA4, FOXP3, DRGX, DMRTA2, TCFL5, TBX19, LEF1, BACH2, TP63, POU6F2, OVOL2, GABPA, TP73, ARGFX, SPI1, SIX1, HOXA4, MEF2A, HOXD13, NEUROG1, GCM1, ZBTB18, RFX7, SREBF1, LMX1B, BCL6B, DMRTC2, EN1, CREB3L4, ZBTB32, HINFP, BHLHE40, FOXP2, ZNF341, MYOG, ATF6, BATF, POU5F1B, NEUROD2, KLF16, TWIST1, HOXD12, ZIC4, CTCFL, IRF9, CUX1, PKNOX2, FOXG1, VAX2, ESRRB, HOXC12, HSF4, ELK4, IRF3, GBX2, FLI1, HESX1, ELK3, ERG, GSX1, HOXA1, ERF, PRDM1, MYOD1, USF2, GSX2, THAP1, SP3, KLF9, MAF, FOXF2, RFX2, KLF15, PKNOX1, MEF2B, OSR1, RAX, ZNF263, HMBOX1, BARX1, ZBTB14, YY1, EHF, TBX3, BHLHE23, TEAD2, TFE3, HLF, ZNF274, EMX2, HOXA7, ESX1, ZBTB6, LHX1, IRF2, LHX9, CTCF, ZSCAN29, MYCN, FERD3L, DUXA, MSX2, ATF7, PPARD, NFKB1, NFYB, E2F6, TEF, EMX1, NEUROG2, HES5, SPIC, RELA, TGIF2LY, MSANTD3, MYF6, PROX1, ZFP57, HOXC11, ONECUT3, NFE2L1, PAX4, ELF1, CREB3, FOXD1, GBX1, ATF4, E2F1, NR2F2, TFCP2, NFIB, E2F8, SRF, STAT3, TGIF2, CEBPA, ONECUT2, TCF7L2, JDP2, SOX21, EBF3, CENPB, TFAP2C, MXI1, SOX18, PRRX1, OLIG2, GMEB2, BCL6, NFKB2, OTX2, THRB, HOXB2, MAFA, TBX20, MEOX2, BACH1, HIC2, NFE2, LHX5, FIGLA, HES2, POU2F1, EGR4, GATA2, RAX2, ETS1, KLF17, NR5A1, TBR1, DLX5, FOXA1, ZNF410, RORC, ETV3, PAX9, SP9, POU3F4, HOXA9, NFIA, TCF4, GLI3, HOXA2, FOXK2, MIXL1, SOX10, SOX14, HOXB13, SOX12, ZNF282, DMRT3, SOX8, TBX21, HNF1B, SP8, ZNF24, SPIB, DPRX, CREB1, HSF1, MAFK, MSGN1, NKX2-5, GLIS1, ZBTB7B, ETS2, GLI2, HOXD4, TBX15, RARA, HOXD11, UNCX, MEIS2, PITX1, TEAD3, FOXA2, ZNF384, MAZ, NHLH1, MSC, RFX1, ZIC5, HNF4A, HEY2, MYBL2, ESR1, CEBPB, HNF1A, RUNX3, CEBPG, POU3F3, VDR, NKX2-3, LBX1, DLX6, KLF14, FOXO6, ETV4, KLF11, SOX2, PITX3, E2F7, NKX6-3, ZNF382, MLXIPL, SNAI1, ZNF682, VENTX, SOX4, NKX2-2, ZIC3, MEOX1, MEF2D, HOXB9, GATA1, FOXB1, MNT, CDX2, PAX6, NFIC, MAFF, ESRRA, GCM2, EOMES, ZNF75D, REST, FOSL2, OLIG3, SP1, FOS, EVX1, CREB3L1, GATA5, VAX1, MZF1, JUND, MSX1, HIF1A, CREM, EGR1, LHX2, OLIG1, PAX1, PITX2, NR2F1, HAND2, IRF4, HES1, HOXA6, ZNF317, FOXE1, SOX15, HOXC10, OSR2, SOX13, SREBF2, TLX2, TFAP2A, MNX1, NR3C1, ZNF460, POU3F2, POU4F1, ELF4, SCRT2, TCF3, VSX1, TCF7L1, POU6F1, IKZF1, SP2, TFAP2B, TBX1, POU2F2, PAX3, CEBPD, XBP1, TBX5, HOXC8, PROP1, FOXN3, NR1D2, ZSCAN4, ZNF740, ZBTB33, TFDP1, NR4A1, SNAI3, EGR3, PAX7, HOXA13, NFATC4, ZBED1, TFAP2E, HES6, SOHLH2, HSF2, BSX, IRF5, NFATC2, ELK1, INSM1, SRY, TBXT, EBF1, RHOXF1, LHX6, SCRT1, FOXO4, NOTO, TFEB, TFAP4, GRHL2, IRF8, FOXO3, ARNT2, KLF6, ETV1, YY2, MYC, HOXA5, DUX4, ZFP42, VSX2, HOXC9, PBX3, HNF4G, NR4A2, BARHL2, ZEB1, CLOCK, ZNF143, TEAD4, TBX6, NR6A1, FOXP1, KLF13, NR3C2, KLF3, RXRB, RUNX2, MYF5, SNAI2, SHOX, ZNF354C, MITF, FOXI1
